Paper: PMC7190674 (part 1 of 3)
Gene lists read by software from the paper's tables and supplementary files (Rummagene). Names were converted to human gene symbols, whatever the organism studied; row order is not kept.

Column: 41467_2020_15815_MOESM7_ESM.xlsx-SD5-Unnamed_1
Caption: unfavorable prognostic genes, but not for downregulated genes and favorable prognostic genes (Supplementary Data **5**)  Supplementary Data 5
Genes (179): A1CF, ANKHD1, AQR, BCAS2, BUD13, BUD31, CACTIN, CD2BP2, CDC5L, CDK10, CELF2, CELF3, CELF4, CELF5, CHERP, CNOT4, CPEB2, CPEB4, CRNKL1, CTNNBL1, CWC25, CWC27, DDX23, DDX46, DHX15, DHX16, DHX35, EFTUD2, ELAVL2, ELAVL3, ELAVL4, ENOX1, ESRP1, ESRP2, FAM32A, FAM50A, FXR2, G3BP2, GPATCH1, HNRNPA1, HNRNPA1L2, HNRNPA1L3, HNRNPA3, HNRNPAB, HNRNPC, HNRNPDL, HNRNPF, HNRNPH1, HNRNPH2, HNRNPH3, HNRNPK, HNRNPL, HNRNPLL, HNRNPM, HNRNPR, HNRNPU, HNRNPUL1, HNRNPUL2, HSPA8, IGF2BP2, IGF2BP3, ISY1, KHDRBS1, KHDRBS2, KHDRBS3, KHSRP, LENG1, LIN28A, LSM2, LSM4, LSM5, LSM7, MATR3, MBNL1, MBNL2, MBNL3, MFAP1, MSI1, NAA38, NOSIP, NOVA1, NOVA2, PABPC1, PABPC3, PABPC4, PABPC5, PCBP2, PCBP3, PLRG1, PPIE, PPIH, PPIL2, PPWD1, PQBP1, PRCC, PRPF19, PRPF3, PRPF31, PRPF4, PRPF8, PTBP1, PTBP2, PTBP3, PUF60, QKI, RBFOX1, RBFOX2, RBFOX3, RBM10, RBM24, RBM28, RBM3, RBM38, RBM41, RBM45, RBM5, RBMS1, RBMS3, RBMX2, SAMD4A, SAP18, SART1, SART3, SDE2, SF1, SF3A1, SF3A2, SF3B3, SF3B5, SF3B6, SFPQ, SLU7, SMU1, SNIP1, SNRNP200, SNRNP70, SNRPA, SNRPD1, SNRPD2, SNRPD3, SNRPE, SNRPF, SNRPG, SNU13, SNW1, SRP54, SRRM1, SRRM2, SRRM4, SRSF1, SRSF10, SRSF11, SRSF2, SRSF3, SRSF4, SRSF6, SRSF7, SRSF8, SRSF9, STEEP1, SUGP1, TARDBP, THRAP3, TIA1, TRA2B, TXNL4A, U2AF1, U2AF2, U2SURP, WBP4, WDR77, WDR83, XAB2, YBX2, ZC3H10, ZC3H14, ZCRB1, ZRANB2, ZRSR2

Column: 41467_2020_15815_MOESM7_ESM.xlsx-SD5-Unnamed_2
Caption: unfavorable prognostic genes, but not for downregulated genes and favorable prognostic genes (Supplementary Data **5**)  Supplementary Data 5
Genes (158): A1CF, ANKHD1, AQR, BCAS2, BUD13, BUD31, CD2BP2, CDC5L, CDK10, CELF2, CELF3, CELF4, CELF5, CHERP, CNOT4, CPEB2, CPEB4, CRNKL1, CTNNBL1, CWC25, CWC27, DDX23, DDX46, DHX15, DHX16, DHX35, EFTUD2, ELAVL2, ELAVL3, ELAVL4, ENOX1, ESRP1, ESRP2, FAM32A, FAM50A, FXR2, G3BP2, GPATCH1, HNRNPA1, HNRNPA1L2, HNRNPA1L3, HNRNPA3, HNRNPAB, HNRNPC, HNRNPF, HNRNPH1, HNRNPH2, HNRNPH3, HNRNPK, HNRNPL, HNRNPM, HNRNPR, HNRNPU, HNRNPUL1, HNRNPUL2, HSPA8, IGF2BP2, IGF2BP3, ISY1, KHDRBS1, KHDRBS2, KHDRBS3, KHSRP, LENG1, LIN28A, LSM2, LSM4, LSM5, LSM7, MATR3, MBNL1, MBNL2, MBNL3, MFAP1, MSI1, NAA38, NOSIP, NOVA1, NOVA2, PABPC1, PABPC3, PABPC4, PABPC5, PCBP2, PCBP3, PLRG1, PPIE, PPIH, PPIL2, PPWD1, PQBP1, PRCC, PRPF19, PRPF3, PRPF31, PRPF4, PRPF8, PTBP1, PTBP2, PUF60, QKI, RBM10, RBM24, RBM28, RBM3, RBM38, RBM41, RBM45, RBM5, RBMS1, RBMS3, RBMX2, SAMD4A, SAP18, SART1, SART3, SF1, SF3A1, SF3A2, SF3B3, SF3B5, SF3B6, SFPQ, SLU7, SMU1, SNIP1, SNRNP200, SNRNP70, SNRPA, SNRPD1, SNRPD2, SNRPD3, SNRPE, SNRPF, SNW1, SRP54, SRRM1, SRRM2, SRRM4, SRSF11, STEEP1, TARDBP, THRAP3, TIA1, TRA2B, TXNL4A, U2AF1, U2AF2, WBP4, WDR77, WDR83, XAB2, YBX2, ZC3H10, ZC3H14, ZCRB1, ZRANB2, ZRSR2

Column: 41467_2020_15815_MOESM9_ESM.xlsx-Tab2-PC3-6h-Unnamed_1
Caption: To uncover the mechanisms of action of E**7**  Supplementary Data 7
Genes (2224): A2ML1, AASDH, ABAT, ABCC10, ABCC5, ABHD18, ABHD6, ABITRAM, ABLIM2, ABRAXAS2, ACER2, ACOT11, ACP3, ACP4, ACSM1, ACSM3, ACSS1, ACTMAP, ACTR3B, ACVR1B, ACY1, ADAM19, ADAM20, ADAM7, ADAMTS1, ADAMTS14, ADAMTS15, ADAMTS20, ADAMTS3, ADAMTS6, ADAMTSL4, ADH1C, ADM, ADO, ADPRH, ADPRS, ADRA2A, ADRB2, AEBP1, AFAP1, AFG3L2, AGER, AGFG2, AGO2, AGPAT4, AHRR, AIF1L, AJUBA, AK6, AK7, AKAP5, AKNA, AKR1E2, AKR7A3, ALDH16A1, ALDH3B2, ALDH6A1, ALKAL2, ALKBH1, ALKBH8, ALOX15, ALOXE3, ALS2CL, ALX4, AMACR, AMBRA1, AMOTL1, AMOTL2, ANKHD1, ANKLE1, ANKMY1, ANKRD27, ANKRD36, ANKRD46, ANKRD49, ANKRD54, ANKS1A, AP1AR, AP1M2, AP4B1, AP5B1, AP5S1, APAF1, APCDD1, APEX2, APOBEC3D, APOBEC3F, APOE, APOL2, APPBP2, ARAP2, ARFGAP2, ARGLU1, ARHGAP23, ARHGAP27, ARHGAP28, ARHGAP31, ARHGAP39, ARHGAP42, ARHGEF10L, ARHGEF18, ARHGEF19, ARHGEF26, ARHGEF35, ARHGEF38, ARHGEF5, ARID3A, ARID5A, ARK2C, ARL4D, ARL5B, ARL6IP4, ARMC6, ARMC7, ARMC8, ARMCX5, ARR3, ARSJ, ARVCF, ASAH2, ASAP2, ASB13, ASPDH, ASPG, ASPHD2, ASPM, ASPNAT, ATAD2, ATF3, ATF7, ATG16L1, ATG4C, ATOSB, ATP6V0A1, ATP6V0A2, ATP6V0C, ATP6V1C2, AURKA, AUTS2, AVL9, AXIN1, AXIN2, AZGP1, B3GALT1, B3GALT2, B3GNT7, BACH1, BAG2, BAHCC1, BAHD1, BAIAP2, BAK1, BAZ1A, BCAR1, BCDIN3D, BCHE, BCKDHA, BCL2L2, BCORL1, BDNF, BEGAIN, BEND3, BEND4, BEND7, BEST4, BET1, BET1L, BEX2, BGN, BICDL1, BICDL2, BICRAL, BLM, BLOC1S4, BNC1, BORA, BORCS8, BRCA2, BRD3, BRF1, BRINP2, BRPF3, BSN, BSPRY, BTRC, BUB1B, BUD13, C10orf88, C11orf71, C12orf60, C14orf132, C15orf61, C17orf100, C17orf107, C17orf75, C19orf18, C19orf25, C1QTNF7, C1orf105, C1orf210, C1orf216, C1orf226, C20orf144, C21orf91, C3orf38, C3orf52, C5orf34, C6orf136, C7orf25, C9orf152, C9orf72, CA14, CACHD1, CACNA1D, CACNB1, CADM1, CAMKK1, CAMSAP3, CAPN13, CAPN7, CARD10, CARD14, CARD6, CASD1, CASKIN2, CASP7, CATSPERH, CAVIN4, CBLB, CBLL1, CBLN2, CBR3, CBX8, CCAR1, CCDC102A, CCDC112, CCDC12, CCDC120, CCDC121, CCDC122, CCDC127, CCDC137, CCDC15, CCDC51, CCDC57, CCDC71, CCDC73, CCDC77, CCDC81, CCDC82, CCDC83, CCDC85B, CCDC88C, CCDC93, CCDC9B, CCN1, CCN2, CCNA2, CCNB1IP1, CCNE1, CCNE2, CCNF, CCNJL, CCNL1, CCNT2, CCP110, CCRL2, CD70, CDC14A, CDC23, CDC25A, CDC25B, CDC42EP1, CDC42EP4, CDC6, CDC7, CDCA5, CDCA7, CDCA8, CDK11A, CDK6, CDK8, CDKL5, CDKN1A, CDKN1B, CDKN2AIP, CDKN2C, CDNF, CEACAM19, CEL, CEND1, CENPA, CENPE, CENPV, CEP120, CEP135, CEP164, CEP295, CEP295NL, CEP68, CEP95, CERT1, CFAP184, CFAP418, CFAP44, CFAP45, CFAP92, CFP, CGN, CHAC1, CHAD, CHAF1A, CHCHD4, CHMP1B, CHRM3, CHRNA10, CHRNA2, CHRNB1, CHRNB2, CHRNG, CHST10, CHST15, CHST3, CHTF8, CHUK, CIAPIN1, CIART, CIPC, CISH, CITED2, CKMT1A, CKMT1B, CKS2, CLCF1, CLDN12, CLDN7, CLDND2, CLEC7A, CLK2, CLP1, CLPX, CLSPN, CMYA5, CNEP1R1, CNOT12, CNOT9, CNST, CNTRL, COG2, COG3, COL26A1, COL4A1, COLEC12, COMMD2, COQ10A, COX10, COX6A1, CPA4, CPEB4, CPLX2, CPSF4, CPSF7, CPT1B, CRB3, CREB1, CREB5, CREBZF, CRHR2, CRISP3, CRISPLD1, CRTC3, CRY2, CRYBG3, CRYGS, CSAG1, CSAG3, CSF2, CSKMT, CSMD1, CSNK1G1, CSRNP1, CSRNP2, CSTF2T, CTDP1, CTDSP1, CTF1, CTIF, CTNNA1, CTNS, CTSW, CTTNBP2, CUL1, CUZD1, CXCL3, CXCL5, CXCL8, CXCR6, CXXC5, CYB561D1, CYP11A1, CYP26B1, CYP27B1, CYP2C9, CYP2J2, CYP2R1, CYP2W1, CYTH1, DAAM1, DAB2, DAB2IP, DAGLA, DAPK1, DAW1, DAXX, DCAF4L1, DCBLD1, DCDC2B, DCP1B, DCST1, DCUN1D3, DDC, DDX28, DDX31, DDX3Y, DDX41, DDX47, DDX50, DDX53, DDX59, DENND1C, DENND2C, DENND4B, DEPP1, DFFB, DGCR2, DGKB, DGKD, DGKH, DGKQ, DHX30, DHX32, DHX33, DHX35, DHX37, DHX58, DIMT1, DIO1, DISC1, DISP1, DLC1, DLEC1, DLG2, DLK2, DNAAF9, DNAH8, DNAJA3, DNAJB14, DNAJB9, DNAJC16, DNAJC25, DNAJC30, DNAJC5, DNAJC6, DNAL4, DNASE2B, DNLZ, DNMT3B, DOCK10, DOK1, DOK3, DOT1L, DPF1, DPH5, DPYSL5, DRC12, DSCC1, DSEL, DSTYK, DTL, DTNA, DTX2, DTX4, DUOX1, DUS2, DUSP1, DUSP11, DUSP2, DUSP3, DUSP5, DUSP6, DYRK2, DZIP1L, E2F2, E2F5, E2F7, ECE2, ECHDC3, EDA, EDN1, EDN2, EDNRA, EED, EEF1AKMT3, EFEMP2, EFNA3, EFNA4, EFNB2, EFS, EGR1, EGR2, EHF, EID1, EID2, EID2B, EID3, EIF1AD, EIF1AY, EIF4A1, EIF4ENIF1, EIF5, EIF5A2, ELF2, ELF4, ELF5, ELMO2, ELMO3, ELOVL7, EMC6, EMILIN3, ENC1, ENOX1, ENPP5, ENTPD1, ENTPD8, EPB41L4A, EPCAM, EPHA1, EPHA3, EPHA4, EPHB3, EPM2AIP1, EPN2, EPPK1, EPS8L1, ERBB3, ERBIN, ERCC4, ERCC6, ERMAP, ERVMER34-1, ESPL1, ESRP1, ESRP2, ESRRA, ESYT3, ETAA1, ETV1, ETV3, EVA1A, EVA1C, EVC2, EXO5, EXOC8, EXPH5, EZH1, EZH2, F2R, F2RL1, F5, FAAP24, FAHD1, FAM107B, FAM110A, FAM110C, FAM124A, FAM131A, FAM133B, FAM161A, FAM161B, FAM169A, FAM174B, FAM216A, FAM219A, FAM220A, FAM227A, FAM227B, FAM229A, FAM3B, FAM53B, FAM76A, FAM89A, FANCE, FBXL18, FBXL22, FBXO28, FBXO34, FBXO43, FBXO48, FBXO5, FBXW11, FBXW5, FCAMR, FCHO2, FEM1A, FERRY3, FGF1, FGF18, FGFBP3, FGFR3, FHL3, FIBP, FIP1L1, FJX1, FKBP15, FLI1, FLRT1, FMN2, FNDC3B, FNIP1, FNIP2, FOSB, FOXC1, FOXJ2, FOXK1, FOXO3B, FOXP4, FRAT2, FREY1, FRK, FRMD3, FRMD4B, FRMD5, FRMD8, FRMPD2, FRMPD3, FRS2, FRY, FSAF1, FSCN2, FST, FSTL3, FUT2, FXR2, FZD8, GABARAP, GABPB2, GABRB3, GADD45A, GADD45B, GADD45G, GALNT16, GALNT4, GAN, GARRE1, GASK1B, GCC1, GCH1, GCLC, GCLM, GCNT7, GCSAM, GDPD1, GDPD3, GDPGP1, GEMIN2, GEMIN5, GEMIN6, GEN1, GFI1, GFOD1, GFOD2, GGA3, GHDC, GHRL, GID4, GIGYF2, GIN1, GINS3, GIT1, GIT2, GJC2, GLB1L2, GLI2, GLI4, GLIS2, GLYATL1, GLYATL2, GLYCTK, GMEB2, GMNN, GNAL, GNAQ, GNB3, GOLGA1, GOLGA2, GOLGA8A, GOLGA8B, GOSR1, GPAT3, GPATCH1, GPATCH4, GPC3, GPHN, GPNMB, GPR157, GPR158, GPR180, GPR19, GPR63, GPR87, GPRC5B, GPS2, GREB1, GREP1, GRHL1, GRHL2, GRIK1, GRIN1, GRIN3A, GRIP1, GRK1, GRK3, GRK5, GRPEL1, GSC, GSDMB, GSTA1, GTF2B, GTF2H1, GTF3C4, GTF3C5, GTPBP2, GXYLT1, H1-3, H1-5, H2AC16, H2BC3, H3C1, H3C11, H4C16, HAUS8, HAVCR2, HBEGF, HCFC2, HDAC11, HDAC4, HDAC7, HDHD3, HDX, HEATR3, HEATR5B, HECW2, HEG1, HELB, HELZ2, HEMK1, HEXA, HEXD, HGD, HHEX, HHIP, HHIPL1, HIF1AN, HILPDA, HIRA, HMGCS2, HMGXB4, HMOX1, HNF1B, HNF4G, HNMT, HNRNPA0, HNRNPA1L2, HNRNPDL, HOGA1, HOMEZ, HOOK1, HOXA11, HOXB3, HOXB4, HOXC12, HOXC8, HPN, HPR, HRH1, HS3ST3B1, HS6ST1, HSD11B2, HSD17B8, HSPA12B, HYLS1, IBA57, IBTK, ICAM1, ICAM5, IER5L, IFNLR1, IFRD1, IFT70A, IGFBP2, IGIP, IGSF5, IKBKE, IKZF3, IL15RA, IL22RA1, IL23A, IL4R, IL6, IL6R, IL7R, INAFM2, ING3, INKA1, INKA2, INPP1, INPP5A, INSYN2A, INSYN2B, INTS2, INTS6L, INTS7, IPO4, IQCJ, IQGAP2, IQUB, IRAK2, IREB2, IRF2, IRF2BP1, IRF5, IRF6, IRF9, IRS1, IRX3, IRX4, IRX5, ITCH, ITGA2, ITGB1BP2, ITPKB, ITPRID1, ITPRIP, ITSN2, IWS1, IYD, JADE3, JAGN1, JMJD7-PLA2G4B, JOSD1, JPH1, JPH2, KANK1, KAT14, KAT2A, KAT6B, KAT7, KATNBL1, KAZN, KBTBD3, KBTBD6, KBTBD7, KBTBD8, KCNAB3, KCND3, KCNJ12, KCNJ13, KCNJ2, KCNJ3, KCNK5, KCNK6, KCNN2, KCNS3, KCNT1, KCTD2, KCTD21, KCTD7, KCTD8, KDF1, KDM2B, KDM4B, KDM4D, KDM5D, KDM6B, KDM7A, KHNYN, KIAA0040, KIAA0513, KIAA0753, KIAA1671, KICS2, KIF13A, KIF15, KIF1A, KIF21A, KIF21B, KIF23, KIF26A, KIF2C, KIF7, KIFC1, KIN, KLB, KLF15, KLF4, KLF5, KLF7, KLF9, KLHDC10, KLHDC3, KLHDC8B, KLHL1, KLHL11, KLHL12, KLHL20, KLHL21, KLHL23, KLHL25, KLHL26, KLHL29, KLHL8, KLHL9, KLK2, KLK4, KLRG2, KMT5C, KNSTRN, KRABD3, KRABD5, KRCC1, KRI1, KRT6C, KRT80, KRT86, KSR1, KTI12, LACC1, LAD1, LAG3, LAMB3, LARGE1, LARP4, LARP4B, LATS2, LCA5L, LCAT, LDAH, LDLRAD4, LDLRAP1, LEAP2, LEKR1, LFNG, LGR5, LHX2, LHX4, LHX6, LIMCH1, LIMD1, LIME1, LIMK2, LIN52, LIN7A, LIN9, LIPE, LIPT1, LITAF, LMBR1L, LMX1B, LNX1, LOC102724594, LOXL4, LPIN2, LPIN3, LRCH3, LRIT3, LRRC1, LRRC14, LRRC20, LRRC47, LRRC71, LRRC73, LRRN1, LSM11, LSM8, LTO1, LTV1, LURAP1L, LUZP2, LVRN, LYL1, LYNX1, LYPD6, LYPD8, LYSMD2, LYSMD4, LYST, MADD, MAF, MAFB, MAFF, MAGEA1, MAGEA10, MAGEA12, MAGEA3, MAGEA4, MAGEA6, MAGEE1, MAK, MAMLD1, MAMSTR, MANBAL, MANSC4, MAOA, MAP1S, MAP2K6, MAP3K14, MAP3K9, MAP4K3, MAP6D1, MAP7D1, MAPK14, MAPK7, MARCHF3, MARCHF7, MARK1, MARS2, MARVELD3, MAST3, MAT2A, MATCAP1, MATR3, MAU2, MB, MB21D2, MBOAT1, MBP, MCF2L, MCIDAS, MCM10, MCMBP, MCTP2, MDM4, MEAK7, MECOM, MED18, MED22, MED26, MED31, MED4, MEIOC, MEIS1, MEIS2, MEPCE, METRNL, METTL1, METTL14, MFAP3, MFSD2A, MICAL2, MICAL3, MICALL2, MICU3, MIGA2, MIIP, MIOS, MIS18BP1, MKNK2, MKRN3, MLXIP, MLYCD, MME, MMP25, MOB3C, MOCS3, MORC3, MOSPD2, MPZL2, MRM1, MRNIP, MROH8, MRPL2, MRPS24, MRPS26, MRPS31, MRPS9, MRTFA, MRTFB, MSH6, MSI1, MSL2, MST1, MSX1, MSX2, MT1G, MTBP, MTCL2, MTERF3, MTFP1, MTG2, MTHFSD, MTM1, MTMR3, MTNAP1, MUSK, MUTYH, MVB12B, MVK, MYBL1, MYBPC1, MYC, MYCL, MYH3, MYH7B, MYO1F, MYRIP, N4BP1, N4BP2, NAA40, NAB2, NACC2, NAIF1, NALF2, NANP, NAPB, NAPEPLD, NAPRT, NATD1, NAV2, NAV3, NCAM2, NCAPH, NCAPH2, NCBP2AS2, NCBP3, NCKAP5L, NCOA2, NCOA5, NCOR2, NCR3LG1, NDN, NDOR1, NDRG2, NDUFAF3, NDUFAF5, NDUFV3, NEB, NECAB1, NECAP1, NECTIN4, NEDD9, NEIL1, NEIL3, NEK6, NETO1, NEU3, NFATC2IP, NFKB2, NFKBIA, NFKBIE, NFKBIL1, NFKBIZ, NFRKB, NFX1, NFXL1, NGF, NIPAL1, NIPAL4, NKD1, NKPD1, NKRF, NKX3-1, NLGN4Y, NLRP2, NME2, NME6, NMI, NOB1, NOC3L, NOCT, NOG, NOL11, NOL4L, NOSTRIN, NOTCH1, NOX5, NOXA1, NPAT, NPIPB11, NPL, NR1D1, NR2C2, NR2C2AP, NR2F1, NR2F2, NR4A1, NR4A2, NR6A1, NRF1, NRIP2, NRIP3, NRN1, NSRP1, NSUN4, NSUN5, NTN1, NTN5, NUAK2, NUDT12, NUDT18, NUFIP1, NUMBL, NUP160, NUP35, NUP98, NUTM2D, NXPE1, OBI1, OFD1, ONECUT3, OPA3, OPRD1, ORAI1, ORC2, ORC5, ORC6, OSBPL3, OSER1, OSGEPL1, OSGIN1, OSR1, OTUB2, OTUD1, OTUD4, OTUD7B, OVGP1, OXLD1, OXSM, PABPC1L, PAFAH1B3, PAFAH2, PAK1IP1, PAK6, PALD1, PALM2AKAP2, PANK1, PANK3, PAPOLG, PAQR6, PAQR7, PARP12, PARP16, PARS2, PAX1, PBX2, PCBP1, PCDH18, PCDH9, PCDHA13, PCDHB12, PCDHB13, PCDHB5, PCDHGA1, PCDHGA10, PCDHGA11, PCDHGA12, PCDHGA5, PCDHGA9, PCDHGB1, PCDHGB6, PCDHGB7, PCDHGC3, PCGF1, PCSK6, PCTP, PDCD1LG2, PDE4B, PDE9A, PDGFA, PDZD2, PDZRN3, PEDS1, PEG3, PELI3, PELO, PER2, PERM1, PEX11A, PEX11B, PEX39, PFKFB4, PGCKA1, PGGHG, PHACTR1, PHACTR4, PHC2, PHF20, PHF20L1, PHKG1, PHLDB2, PHLDB3, PHLPP2, PHRF1, PIAS1, PIAS4, PIF1, PIGBOS1, PIK3R3, PILRB, PIM2, PIPOX, PISD, PITHD1, PITPNB, PITPNM2, PKD1, PKDCC, PKMYT1, PKNOX1, PKNOX2, PLA2G4F, PLAGL1, PLAGL2, PLEKHA6, PLEKHA7, PLEKHG1, PLEKHJ1, PLEKHM1, PLEKHN1, PLEKHO1, PLEKHO2, PLK2, PLPP2, PLPP3, PLXDC2, PLXNA2, PMP22, PNPLA3, POC5, PODXL, POLD3, POLH, POLR1A, POLR1H, POLR2A, POLR2D, POLR3A, POLR3B, POLR3D, POLR3E, POLR3F, POP1, POU2F1, POU2F2, POU3F2, PPARD, PPCDC, PPFIA2, PPIF, PPL, PPM1B, PPM1F, PPM1H, PPM1K, PPP1R10, PPP1R13B, PPP1R13L, PPP1R14C, PPP1R15A, PPP1R8, PPP2R5B, PPP3CC, PPWD1, PRAC1, PRAG1, PRDM1, PRDM10, PRDM15, PREB, PRELID3A, PRICKLE3, PRKAB2, PRKCD, PRMT6, PROM2, PROSER1, PRPF18, PRPF38A, PRPF38B, PRR14L, PRR22, PRR5, PRR5L, PRRG1, PRSS35, PRSS36, PRSS53, PRSS8, PRUNE1, PRXL2A, PSD, PSMA2, PSMG3, PSTPIP2, PTAR1, PTCD1, PTCH1, PTGER4, PTGS2, PTPDC1, PTPN1, PTPN12, PTPN3, PTPN9, PTPRE, PUDP, PURB, PUS1, PUS10, PYCR3, PYGO2, PYM1, QRSL1, RAB11FIP4, RAB24, RAB25, RAB30, RAB35, RAB36, RAB3GAP2, RAB40C, RAB42, RAB5C, RAB6C, RAD51, RAD51D, RAD54B, RAD54L, RAG1, RAI1, RAI14, RALGDS, RANBP6, RAP1GAP2, RAPGEF5, RARA, RASA2, RASA3, RASD1, RASGRP3, RASL11B, RASSF1, RASSF7, RBAK, RBBP6, RBBP8NL, RBKS, RBM12B, RBM14-RBM4, RBM15, RBM20, RBM28, RBM38, RBM4, RBM43, RBM47, RBM48, RBM7, RBMS1, RBMXL1, RCC2, RCOR1, RCOR2, RECQL5, RELB, REPS1, REXO4, RFC3, RFC4, RFESD, RFFL, RFTN1, RFTN2, RFWD3, RFX1, RFX3, RGL1, RGL4, RGMB, RGS16, RGS2, RGS20, RGS9BP, RHBDL1, RHEBL1, RHOBTB1, RHOU, RHOV, RHPN1, RHPN2, RIBC2, RIGI, RIMS1, RIOX2, RIPK1, RIPOR2, RIPOR3, RLF, RMI2, RND3, RNF103-CHMP3, RNF114, RNF146, RNF152, RNF166, RNF207, RNF216, RNF220, RNF34, ROBO4, RORC, RPA4, RPF2, RPL10L, RPL17, RPL30, RPP40, RPS4Y1, RRH, RRN3, RRP1B, RRP8, RRS1, RSAD1, RSKR, RSRC2, RTEL1, RTKN, RTL10, RTL8A, RTL8C, RTN1, RTN4IP1, RTN4RL1, RUMY1, RUMY2, RUMY4, RUSC2, RXRB, RYR2, S100A1, S100PBP, S1PR2, S1PR3, S1PR5, SAC3D1, SACK1F, SACK1G, SACK1H, SAMD11, SAMD14, SAMD4A, SAP130, SARNP, SASH1, SASS6, SAT1, SAXO3, SBNO2, SCART1, SCHIP1, SCML2, SCNN1A, SCNN1G, SCRG1, SCX, SCYL3, SDAD1, SDE2, SDHAF1, SDHAF2, SEC14L2, SEC22A, SEC24A, SEC24D, SELENBP1, SELENOP, SELPLG, SEMA4A, SEMA4B, SEMA6A, SEMA6D, SEMA7A, SENP8, SEPSECS, SERPINE1, SERPINF1, SERTAD1, SERTAD2, SESN2, SESN3, SFTPA2, SFXN5, SGK1, SGO1, SGPP2, SGSH, SH2B2, SH2B3, SH2D2A, SH2D4A, SH3BP2, SH3PXD2B, SH3RF3, SH3TC1, SHLD3, SHROOM1, SI, SIK1, SIK2, SIK3, SIMC1, SIRT6, SIX2, SLBP, SLC10A1, SLC12A7, SLC16A13, SLC16A14, SLC16A4, SLC19A1, SLC23A1, SLC23A3, SLC25A19, SLC25A28, SLC25A29, SLC25A32, SLC25A42, SLC25A44, SLC26A11, SLC29A3, SLC2A12, SLC2A6, SLC35E4, SLC35G1, SLC35G6, SLC36A1, SLC43A2, SLC47A2, SLC5A2, SLC60A1, SLC66A1, SLC6A4, SLC7A1, SLC7A2, SLC7A8, SLC9A2, SLC9A8, SLF2, SLITRK3, SMAD3, SMAD7, SMARCAD1, SMG9, SMIM3, SMIM5, SMOC2, SMPD3, SMPDL3B, SMYD4, SNAI2, SNIP1, SNPH, SNX11, SNX22, SNX4, SNX8, SNX9, SOCS5, SORBS2, SOS1, SOWAHB, SOX13, SOX6, SP6, SP8, SPAG17, SPARCL1, SPATA2L, SPATA31H1, SPATA32, SPATC1, SPDL1, SPDYA, SPDYE1, SPDYE2, SPDYE6, SPECC1L, SPIN3, SPINDOC, SPMIP4, SPOCD1, SPON1, SPON2, SPRED3, SPRN, SPRY1, SPRY2, SPSB1, SPSB3, SPTB, SPTBN5, SPTY2D1, SRC, SRGAP1, SRGAP2, SRPK3, SRRD, SRRM1, SRSF2, SRSF4, SS18L1, SSH1, SSH2, SSTR1, ST14, ST3GAL1, ST6GAL2, ST6GALNAC1, STAB1, STAMBPL1, STAT3, STAT5B, STK10, STK33, STK35, STK40, STRN3, STUM, STX12, STX18, STX5, STX6, STXBP3, STXBP5L, SUFU, SULT2B1, SUOX, SUPT20H, SURF6, SUV39H1, SUZ12, SV2C, SVEP1, SWSAP1, SYNC, SYNE4, SYNJ1, SYNJ2, SYNPO2, SYT4, TAB1, TADA2A, TAF1, TAF1D, TAF4, TAF7, TAF8, TAFA2, TAOK3, TBC1D13, TBC1D2, TBC1D20, TBC1D22B, TBC1D24, TBC1D2B, TBC1D3L, TBC1D4, TBCC, TBCCD1, TBCEL, TBK1, TBKBP1, TBL1Y, TBPL1, TBX15, TBX2, TC2N, TCAP, TCEANC2, TCHP, TDG, TDRD1, TEAD4, TEC, TECPR2, TEFM, TENM1, TENT4A, TENT4B, TERF2, TEX10, TFCP2L1, TFEB, TGDS, TGFA, TGFBI, TGFBR3, TGIF1, TGM1, THAP10, THAP6, THAP7, THNSL1, THNSL2, THSD1, TIAM2, TIGAR, TIGD1, TIGD3, TIGD6, TIMM23B, TIMM9, TIPARP, TIPE1, TJP1, TLCD5, TMCC3, TMEFF2, TMEM101, TMEM125, TMEM131L, TMEM170A, TMEM171, TMEM243, TMEM266, TMEM267, TMEM51, TMEM60, TMEM79, TMEM86A, TMEM86B, TMPRSS11E, TMPRSS13, TMSB15A, TMT1A, TNFAIP1, TNFAIP3, TNFRSF10A, TNFRSF10D, TNFRSF12A, TNFRSF25, TNFRSF9, TNK1, TNNI1, TNPO2, TNRC6C, TNS1, TNS3, TOB1, TOGARAM1, TOP3A, TOR2A, TOX3, TP53I11, TP73, TPRN, TRABD2B, TRAF1, TRAF2, TRAF3IP2, TRAF3IP3, TRAF5, TRAIP, TRAPPC2, TRAPPC2B, TRIB1, TRIM13, TRIM24, TRIM26, TRIM27, TRIM3, TRIM33, TRIM35, TRIM45, TRIM46, TRIM47, TRIM62, TRIM65, TRIM66, TRIM68, TRIO, TRIP10, TRIP11, TRIP4, TRMT10C, TRMT1L, TROAP, TRPM2, TRPM5, TRPM8, TRPV1, TSC22D1, TSC22D2, TSHZ3, TSKU, TSLIG2, TSNARE1, TSPAN11, TSPAN14, TSPYL1, TSPYL4, TSSC4, TSTD1, TSTD3P, TTC31, TTC39A, TTC7A, TTLL11, TTLL4, TTN, TTYH2, TUB, TUBD1, TUFT1, TUG1, TUT1, TVP23A, TWIST1, TXLNA, TXLNG, TXNDC5, TXNL4B, TYSND1, TYW2, TYW3, U2AF1, UBASH3B, UBE2J2, UBOX5, UBTF, UCP3, UFL1, UGT2B10, UGT2B11, UGT2B15, UGT2B17, UGT2B28, UHRF1, UMPS, UNC50, UNC5CL, UPF3B, UQCC4, UQCRQ, USP2, USP20, USP31, USP37, USP49, USP9Y, USPL1, UTP25, UTP3, UTY, VAMP1, VAV2, VCPIP1, VDR, VIPAS39, VIPR1, VPS37C, VPS4B, VRK3, VSTM5, VWA5B2, VXN, WBP4, WDR36, WDR44, WDR53, WDR59, WDR62, WDR72, WDR73, WDR75, WDR88, WDR91, WHR1, WNT4, WNT5A, WNT7A, WNT9A, WT1, WWC1, XBP1, XPC, XPO5, XRCC2, XRCC3, XYLT2, YAE1, YEATS2, YEATS4, YJEFN3, YOD1, YPEL4, YRDC, YTHDC1, ZBED6, ZBED8, ZBTB16, ZBTB21, ZBTB43, ZBTB49, ZBTB6, ZBTB8A, ZC2HC1A, ZC3H12A, ZC3H12C, ZC3H3, ZC3H4, ZC3H8, ZC3HAV1L, ZC3HC1, ZCCHC18, ZCCHC24, ZCCHC3, ZCCHC4, ZCCHC9, ZDHHC15, ZDHHC18, ZFC3H1, ZFHX2, ZFP28, ZFP3, ZFP36L2, ZFP37, ZFP64, ZFP82, ZFY, ZFYVE1, ZFYVE27, ZFYVE28, ZG16B, ZGLP1, ZHX2, ZIC2, ZIK1, ZKSCAN3, ZMIZ1, ZNF100, ZNF106, ZNF112, ZNF136, ZNF14, ZNF154, ZNF16, ZNF160, ZNF17, ZNF174, ZNF181, ZNF182, ZNF189, ZNF197, ZNF20, ZNF200, ZNF214, ZNF217, ZNF225, ZNF227, ZNF229, ZNF233, ZNF25, ZNF250, ZNF251, ZNF254, ZNF256, ZNF26, ZNF263, ZNF273, ZNF28, ZNF280C, ZNF281, ZNF284, ZNF285, ZNF286A, ZNF287, ZNF296, ZNF3, ZNF300, ZNF302, ZNF304, ZNF317, ZNF318, ZNF319, ZNF324, ZNF334, ZNF341, ZNF346, ZNF35, ZNF350, ZNF354A, ZNF354C, ZNF365, ZNF385B, ZNF391, ZNF394, ZNF397, ZNF408, ZNF410, ZNF416, ZNF418, ZNF420, ZNF425, ZNF43, ZNF430, ZNF432, ZNF438, ZNF441, ZNF460, ZNF469, ZNF48, ZNF485, ZNF488, ZNF491, ZNF497, ZNF500, ZNF512, ZNF518A, ZNF540, ZNF543, ZNF548, ZNF549, ZNF552, ZNF554, ZNF558, ZNF559-ZNF177, ZNF563, ZNF568, ZNF57, ZNF573, ZNF574, ZNF581, ZNF582, ZNF583, ZNF585B, ZNF589, ZNF594, ZNF595, ZNF599, ZNF605, ZNF606, ZNF609, ZNF614, ZNF615, ZNF619, ZNF620, ZNF622, ZNF623, ZNF627, ZNF638, ZNF641, ZNF646, ZNF649, ZNF653, ZNF658, ZNF66, ZNF665, ZNF668, ZNF669, ZNF672, ZNF681, ZNF682, ZNF684, ZNF691, ZNF695, ZNF699, ZNF703, ZNF71, ZNF710, ZNF713, ZNF728, ZNF736, ZNF737, ZNF740, ZNF749, ZNF764, ZNF770, ZNF774, ZNF775, ZNF776, ZNF778, ZNF783, ZNF787, ZNF791, ZNF792, ZNF793, ZNF8, ZNF805, ZNF81, ZNF816, ZNF829, ZNF830, ZNF836, ZNF837, ZNF85, ZNF852, ZNF862, ZNF878, ZNF879, ZNF883, ZNF93, ZNFX1, ZNHIT2, ZNRF3, ZSCAN12, ZSCAN23, ZSCAN5A, ZSWIM3, ZSWIM4, ZSWIM9, ZXDA, ZXDB, ZYG11B
